Paper: PMC8260816
Gene lists read by software from the paper's tables and supplementary files (Rummagene). Names were converted to human gene symbols, whatever the organism studied; row order is not kept.

Column: JBM4-5-e10509-s001.docx-1-Gene
Caption: C‐terminal FGF23 were normal in four subjects in which they were measured (Supplementary Figure **S1**)  Appendix S1: Supplementary Materials  Click here for additional data file
Genes (7): CAT, PCSK5, ZBTB9, ARHGAP25, NEBL, GNRH2, KCNU1
